Paper: PMC3192043
Gene lists read by software from the paper's tables and supplementary files (Rummagene). Names were converted to human gene symbols, whatever the organism studied; row order is not kept.

Column: pone.0025631.s006.docx-0-Unnamed_0
Caption: **Information S6**  Correlation analysis between SAC genes and other factors in 38 glioma samples. (DOCX)  Click here for additional data file
Genes (7): BUB1, BUB1B, BUB3, CDC20, CENPE, MITF, TTK
